Gene lists read by software from the paper's tables and supplementary files (Rummagene). Names were converted to human gene symbols, whatever the organism studied; row order is not kept.

Genes (189): PRKAR1A SMAD5 PRKCA CNMD GDF11 SCD5 GGPS1 LUZP2 SERPINE1 EPS15 MID2 RGS6 IL6ST EIF4EBP1 BBC3 ABR MAP4K3 HPSE2 ENPEP IER5 PAG1 KLK10 CAB39 GP5 MTRR CLDN18 SLC25A3 RPS6KB1 TACC1 CCNJ PROSER1 CDC25A DLD IYD ALK NPAS2 HLA-DQB1 ADRA2A GATA4 ITGB8 CCNG2 CSF1R ANGPTL4 CALU CD4 ETV1 MAP3K13 DCC SFRP2 HOXA5 WWP1 FGF1 SBF2 PEG3 GPR85 GLS RORA MBP PARVA FZD5 ESRRG HIC2 CDON CUX1 BMPR1B WWTR1 NRIP1 KPNA1 FGF7 RHOG HPSE BCL2 FBXW7 GNB5 ZNRF3 SOST NRG2 EIF4B CD28 KRT20 ATP2B2 BCR FFAR4 EI24 LCN2 INSIG1 STAT3 PTPN14 SOCS2 CSK STK40 AMFR CDKN1A WWOX CTSB ESR1 RUNX2 SMO HIC1 NSD1 MYLK ACTG1 SH3BP1 SMIM12 FBXO32 IK FZD4 HBEGF CDK13 PDGFRB ANGPT2 ADAMTS1 MAP1LC3B REEP1 ADM CD69 PAX8 GPT2 PDK1 SSTR3 AGTR2 FOSB HK1 S100A8 FRS2 LCOR SCN9A MCFD2 PITPNM3 SIRT1 JKAMP CBLB NFIB TCF4 MED28 STK4 EBF3 WT1 ROCK2 CD46 PALLD PTPRB HLA-DQA1 NCOA2 STK35 CCDC88A CSMD1 CYBRD1 CYB5R3 CDC42SE1 CALD1 NFATC1 EPHA3 IL15 SLC4A4 FOXL1 BTG1 RET ACHE CEP85L ACAA2 KSR2 EFNA1 PRR11 GAB2 EMD FAIM2 RABEP1 ZNF3 HSBP1 PRKD1 PHLDA1 IGF1 SREK1IP1 PI15 LDB1 EBF2 INSIG2 GPBP1 PAPOLG IFNA21 DOK6 MGLL SMIM15 FZD3 PRKCQ CDK14 SMAD6 RBPMS
Column: ncomms12868-s2.xlsx-pubmed_GO_MAF_ovResults-Unnamed_1
Caption: Supplementary Dataset 1List of SNPs located in miRNA target sites on 3'UTR of ‘breast cancer genes'

Paper: PMC5031803
